Source: Rummagene, which extracts columns of genes from supplementary tables. Genes are given as human symbols even where the study used another organism, and not in the table's order.

Genes (20): CXCL1 CXCL2 CXCL8 DUSP1 DUSP5 DUSP6 EGR1 EGR2 EGR3 FOS FOSB HES1 IER2 IL6 JUNB NFKBIZ PTGS2 PTX3 TMEM88 ZFP36
Column: pone.0064182.pdf-0-Gene_Symbol

Genes (20): ANKRD1 AREG CCL2 CSF2 CXCL8 DUSP6 EGR1 EREG ESM1 GFPT2 IL1A IL1B INHBA LIF MMP9 MTSS1 NRG1 PTGS2 SERPINB2 SLC16A6
Column: pone.0064182.pdf-1-Gene_Symbol

Paper: PMC3656947
